Paper: PMC4352478
Source: Rummagene, which extracts columns of genes from supplementary tables. Genes are given as human symbols even where the study used another organism, and not in the table's order.

Column: JIR2015-106743.nxml--Receptor_type
Caption: lack expression of CD14, relatively to stimulated DCs poor expression of CD83 and CD80 (**Table 3**)  Effect of the examined bacteria and their mixtures on the expression of DCs markers (CD14, HLA-DR, CD80, CD83, CD86, and CD40)CD14%GFIHLA-DRCD80CD83CD86CD40
Genes (5): CD14, CD80, CD40, CD86, CD83
